Paper: PMC5990467
Source: Rummagene, which extracts columns of genes from supplementary tables. Genes are given as human symbols even where the study used another organism, and not in the table's order.

Column: v1.xml-Table_1-GeneID
Genes (37): PSAP FGFBP2 COL6A1 HTRA1 FMOD CHAD MMP9 SCRG1 MGP ACAN GPX3 COMP OGN ASPN GSN COL3A1 CST3 TPT1 MFGE8 PRELP SPP1 COL2A1 CYTL1 TIMP1 COL6A2 LGALS1 IGFBP7 CCN2 BGN CTSK LUM COL1A2 COL1A1 CLU DCN SPARC FN1

Column: v1.xml-Table_1-GeneID_1
Genes (38): CCDC80 MMP14 POSTN ANXA2 COL11A2 ALDOA FSTL1 SOD3 SERPINE2 COL9A3 SPARCL1 NUCB1 PLA2G2A DPT CRTAC1 CALR BGLAP CHI3L2 TIMP3 PRDX4 TIMP2 ANGPTL2 CILP2 IBSP APOE LGALS3 COL6A3 FXYD6 IGFBP4 SERPINA1 SERPINF1 SOD1 APOD SERPING1 IGFBP6 COL5A2 A2M TGFBI

Column: v1.xml-Table_2-GeneID
Genes (38): CILP PRELP MFGE8 MGP PSAP ACAN DPT CYTL1 OGN CCN2 COL6A1 COL6A2 SCRG1 BGN LGALS1 FN1 COL3A1 ASPN SPARC CHI3L2 TPT1 GPX3 DCN CHAD IGFBP7 COL1A1 CRTAC1 COL2A1 FGFBP2 COL1A2 CST3 COMP SERPINA1 FMOD LUM TIMP1 HTRA1 CLU

Column: v1.xml-Table_2-GeneID_1
Genes (38): NUCB1 COL5A2 CHI3L1 CRLF1 ALDOA GSN TIMP3 COL11A2 SERPINE2 CCDC80 ANXA2 COL9A2 COL11A1 APOD PRDX4 TGFBI APOE PLA2G2A CILP2 TIMP2 LGALS3 FSTL1 RBP4 SOD3 CTSK SPP1 SOD1 IBSP FXYD6 ANGPTL2 COL6A3 SERPING1 POSTN IGFBP6 COL9A3 IGFBP4 MIA CALR

Column: v1.xml-Table_3-Genes_enriched_in_nucleus_pulposus
Genes (21): COL14A1 COL24A1 CNTNAP3B NOTCH3 LAMA3 CCBE1 COL4A1 JAG1 COL17A1 COL18A1 PDGFB EGFLAM DLL1 DTX4 LAMA5 DTX1 LAMA4 CNTN1 NOTCH4 JAG2 COL21A1

Column: v1.xml-Table_3-Unnamed_2
Genes (21): COL8A2 ACAN COL11A1 CHI3L1 GPC6 HHIPL1 FMOD LTBP2 CRTAC1 FN1 COL10A1 LUM HHIPL2 CHRD SRPX2 PRG4 COL9A2 LAMC3 OGN CCN6 SDC4

Column: v1.xml-Table_4-ECM_and_cell_adhesion_related_genes
Genes (41): CNTN4 ITGA7 LAMB1 PCDH1 ICAM2 COL6A1 FBLN5 LAMA4 COL5A3 PCDH12 COL4A2 CDH6 ICAM1 COL4A5 ADAM12 COL5A1 ITGB4 ADAMTS7 LAMA5 CDH24 ELN ITGA3 COL5A2 COL21A1 PCDH17 CDH5 ITGA9 CNTN1 LAMA1 COL18A1 ITGA8 COL6A3 COL17A1 COL4A1 JAM2 ITGA6 LAMA3 MYH9 FBLN1 PCDH19 TINAGL1

Column: v1.xml-Table_4-Unnamed_4
Genes (31): CCN6 FGF9 HES5 CCN4 ZNF423 JAG1 CDH6 HHEX NOTCH4 CCN5 KCNA5 IGFBP7 JAG2 NOTCH3 PDGFRA VEGFC NEURL1B IGFBP4 WNT9B HEYL WNT6 PTP4A3 PDGFB CDKN1B HOXD3 DNER KREMEN1 MAML3 NRARP WNT5A IGFBP6

Column: v1.xml-Table_5-ECM_and_cell_adhesion_related_genes
Genes (44): COL9A2 CCN2 LUM TESK2 COL11A2 ADAMTSL2 LMLN CELSR3 EMILIN3 CDH19 LAMB3 DSCAML1 COL2A1 SERPINE2 COL9A3 PRELP BGN CDHR5 TIMP3 CHAD SPINT2 COMP PCDH20 ITGB5 SERPINA1 IMPG2 SMOC1 CRTAP PRG4 CHI3L1 CILP2 COL27A1 TIMP2 CILP ADAMTS6 GPC6 ACAN VCAN CDH26 CCDC80 FN1 ITGA10 SERPINE1 HAPLN1

Column: v1.xml-Table_5-Unnamed_4
Genes (27): NGF WNT9A TGFA GDF5 WNT16 NRTN NRG4 VEGFA NOG IGFBP3 TGFBR1 INHA FGFR2 GDF6 PDGFC BMP6 CCN2 BMP2 FGF2 FGFR3 HHIP WNT1 TSHB HHIPL2 FGF1 INHBA HHIPL1
